Gene lists read by software from the paper's tables and supplementary files (Rummagene). Names were converted to human gene symbols, whatever the organism studied; row order is not kept.

Genes (95): ABI1, ACIN1, ADI1, AP1G1, ARAP2, ARHGEF12, ARHGEF5, ATG12, BRD4, CCN1, CCNL1, CDK6, CDYL, CEP76, COL12A1, CPEB4, CRY1, CSNK2A1, CSNK2A2, DCAF10, EHD4, ELL2, EPC1, ESYT2, ETS1, FBXW7, FGFR1OP2, FNBP1, GCM1, GKAP1, GOLT1B, GPBP1, GPR87, HECTD1, HEY1, IL1RAP, IL6ST, INTS6, ITGB1, KLF3, KLF4, KMT2C, LARP4B, LATS2, MOSMO, NAB1, NAPG, NCOA3, NEDD4L, NRAS, OSBPL3, PDE8A, PHIP, PITPNC1, PMAIP1, PPP2R2A, PRDM10, PRP4K, PSPC1, PTBP3, PTEN, RBBP6, RIPK2, RNASE1, RTN4, RYBP, SEMA3C, SEMA6A, SETX, SGMS1, SLC38A1, SLN, SLU7, SMAD2, SMAD3, SOCS5, SSH2, STK40, SYNCRIP, TACC2, TFPI, TJP1, TMOD3, TRIM11, TRIO, TXNRD1, UBE2D3, UBFD1, UBQLN1, UBR5, USP53, WAC, WDR1, WDR26, ZFAND3
Column: pone.0103243.s001.docx-0-Unnamed_0
Caption: in Tables 2 and 3, with the complete list presented in Table I in **Information S1**  I. Complete list of hypomethylated and upregulated genes by hypoglycaemia. II. Functional analysis by IPA software of hypermethylated and downregulated genes in hypoxia. III. Functional analysis by IPA software of hypermethylated and downregulated genes in hypoglycaemia.(DOCX)  Click here for additional data file

Paper: PMC4117527
